Paper: PMC6063952
Gene lists read by software from the paper's tables and supplementary files (Rummagene). Names were converted to human gene symbols, whatever the organism studied; row order is not kept.

Column: 12276_2018_Article_100.nxml--KATs
Caption: is essential for the acetyltransferase activity of KATs, as observed in the autoacetylation of ARD**1**  Classification and properties of lysine acetyltransferases and histone deacetylasesClassGNATPCAFHAT1ARD1Nut1, Elp3, Hpa2/Hpa2, MCM3AP, and Eco1MYSTMOF (MYST1 or KAT8)MORF (MYST4 or KAT6B)MOZ (MYST3 or KAT6)TIP60 (KAT5)p300/CBPHDACsIHDAC2HDAC3HDAC8IIAHDAC5HDAC7HDAC9IIBHDAC10IVSIRTUINS (Class III)SIRT2SIRT3SIRT4SIRT5SIRT6SIRT7
Genes (17): HDAC3, SIRT4, ST6GALNAC4, HDAC9, HAT1, SIRT5, SIRT7, GLYATL1, SIRT3, HDAC8, SIRT6, HDAC5, HDAC10, KAT2B, SIRT2, HDAC7, HDAC2
